Gene lists read by software from the paper's tables and supplementary files (Rummagene). Names were converted to human gene symbols, whatever the organism studied; row order is not kept.

Genes (5): MMP12 MMP13 MMP3 MMP7 MMP9
Column: cti201665a.nxml--Cytokine_MMP
Caption: concentration after correction for multiple testing, when comparing patients using systemic steroids or not (**Table 3**)  Cytokine and MMP serum concentration values in the NSCLC patients (N=43) with a significant different distribution in non-steroid users compared with patients using systemic steroidsMDC (CCL22)IL-17aMMP-3MMP-7MMP-9MMP-12MMP-13

Paper: PMC5133367
